Paper: PMC9709286 (part 2 of 3)
Source: Rummagene, which extracts columns of genes from supplementary tables. Genes are given as human symbols even where the study used another organism, and not in the table's order.

Column: Table_4.xlsx-Cluster_2-Human_Symbol
Caption: phenotype of the clusters in a characteristic manner. We used curated gene lists ( **Supplemental Table 4**)  Click here for additional data file
Genes (748): MCTS1 PPP1R3E OGA CCNDBP1 GLRX3 NME2 COPRS TMED3 CLEC7A LAMTOR2 SUMO2 CSTB RUBCNL FKBP4 AP2S1 SLC25A5 RNASE4 RTCB VPS13B ZBED6 RAPH1 C1D HEXB HSPB1 NGRN SDF2L1 EIF4A3 SEC11C IFI30 NDUFB8 PILRA PSMB5 ATP5MC2 EEF1B2 HLA-DMA TRIM52 TMEM70 SMIM3 SDHB HTATIP2 CISD2 DIAPH2 TAGLN2 DRC9 FIBP TNFSF13 TNFAIP8 CEACAM3 AKR7A2 IGBP1 CSRNP2 BCL2A1 PAIP2 EMC3 POLR2G TUBA1B TEX14 LHFPL1 ARSD APMAP COPZ1 SUMO3 MYL12A AKR1A1 PCNX1 PPP6R2 RAP1A DDX3Y AHNAK BCL9L NINJ2 FCGR2B EIF6 HAMP PSMC2 TIMP1 ARF5 C1GALT1C1 SEC11A SEC61G GPN1 NCKAP5 BLOC1S1 MPG QDPR DHRS7 USP24 PSME1 SRI ATP6V0E1 CARD16 SLC4A7 CAPZA2 NHP2 SNX17 AMOTL1 POLR2A TNRC18 LSP1 TSPYL2 NEDD8 UQCC3 SLC38A2 RNF5 PSMD7 COX4I1 FHOD1 THAP11 PRDX3 BTAF1 MCM3AP DIABLO PI4K2A ITM2B HLA-E PUF60 TOMM22 IL10RB ZNF710 ZNF554 MPC2 NPC2 HLA-DPA1 RND3 CTTNBP2 SELENOT RECK SNF8 CNPY2 HMBOX1 SAFB UNC50 OAZ1 KREMEN1 NR4A2 ANAPC13 EGR3 TXNDC9 CDK12 PRDX6 CRIP1 LYSMD2 SIK1 CASP12 MYL12B COX16 EIF4EBP1 POP5 MT1E SCPEP1 ISCA2 MLXIP USP46 HADHB FABP5 PIGF SMIM20 TMBIM4 SRGAP3 LRPAP1 GCNT2 APOC1 LST1 ARPC3 ETV5 RAB20 SRGAP2 PLAG1 CACNA1A VSIG4 ARHGEF11 H2BC15 KCNQ3 UQCRFS1 SLC25A27 MCF2L SDCBP ANXA5 CLTA HDDC2 GIGYF1 GABARAPL2 PREX1 CLASP1 CPVL ANKRD44 TUT4 ZNF407 PRDX4 GLS HLA-DPB1 TSPYL4 ARHGEF9 PLCB2 ZFYVE21 GSK3B CECR2 SLC35E2B VKORC1 NDUFS7 AZIN2 FXYD5 INPPL1 NUDT16 EIF3E ERP29 MRC2 TLN2 PRDX5 NDUFB11 DDX39A SNX29 RGS16 PMVK ARHGAP21 MGMT EPM2AIP1 GSTK1 MTCL2 CCT5 ATP5F1C NDUFS3 DIP2A GNG10 CCT3 SMARCB1 CPED1 TPM2 NDUFB5 TRIM44 SH3BGRL PDCD6 CACYBP ANXA2 CFP ORAI1 LILRA3 SSBP1 PPT1 SF3B6 SLC2A13 PMP22 FTH1 YIPF3 APRT TNFSF13B ZNF236 NDUFS8 ETFB C1QBP RFX3 PDCD2 FAM13A HLA-DRA VMA21 C1QA INTS6 CHID1 TMEM219 RSL24D1 DCAF16 S100A11 BLVRB CD74 CDK2AP1 LSM2 WDR83OS PLD1 GAPDH LSM3 ADCY7 ALKBH7 SAYSD1 RBX1 HERC2 TMEM176B PSME2 BUD23 PLBD1 PSMB7 MGST3 AFF1 PSMD8 KLHL15 CTSA NR4A3 SUMF1 MPST TMEM230 RNASET2 TKT NRG2 YWHAQ VPS13D AFF4 ALDH2 CNPY3 RHOH ELOC SAMD8 TXNDC12 ANXA7 AGA TIMM10B PCF11 IFI27L2 TUBB CREBZF ALDOA TMEM59 COX8A YIF1A ABRACL SUGP2 LYZ PLEKHG1 MEF2C LDHA PSMB3 CPLANE1 NAV3 GABARAP COX5A METRNL GSN OSTF1 RBM12B EEF1D ACTR10 TMEM14B PPP1R10 FAM89A HLA-DRB5 PSMA7 COXFA4 DUSP12 H2AC15 TBX10 PHF21A PLA2R1 COPS5 NKTR RNF181 CCDC88B S100A9 PSMA2 HLA-DQB1 CPAP SHISA5 EMG1 AKR1B1 CHMP5 PGK1 ANXA1 PSMA3 TSPO SMDT1 TXNDC15 LAPTM4A PLCL2 LAMTOR1 ZMAT1 PGLS CDC123 EIF3H NDUFAB1 CCT8 MDH2 SYP KAT6A COX7A2 SSR2 SERPINB1 NUDCD2 ETFA CISD3 CD68 MANF HLA-A CASP1 SLC8A1 CATIP LGALS3BP RICTOR TIMM17A ANXA4 MT2A TANC1 GOLGB1 COX7C TMEM94 ATG3 MPV17 GLIPR2 BTG2 RAP1B RPS6KA5 RAB32 ASAH1 LGALS3 MED13 MX1 SETD2 RHOC CCND3 COX6B1 STOML2 NOM1 VASH1 FCER1G UFC1 BRK1 ATG12 CTBS IFI6 TXNL1 SLC9A9 CHD7 DAD1 SDHAF2 TRIO VIM HEBP2 AHSA1 GTF3C6 MAML3 ARL1 DUSP23 CD300A SLC39A1 LENG8 PPP1CA MBTD1 NDUFB10 DBI FNTA JKAMP SPINT2 JTB ATP5MC1 CUTC DUSP16 SIGLEC11 RTRAF YWHAB TRA2A SUCLG1 PSMB8 PLEKHH2 LAT2 ACSM5 ADI1 BRD2 PFDN5 NDUFS2 HMGXB3 TMEM14C CIAO2A SNRPE PRELID1 ATP5F1A FIS1 RAC2 PER3 SRM SCLT1 HEXIM1 RACK1 FTL ADORA3 SMG6 PSMB6 SPP1 NDUFB7 TPT1 VDAC2 GLRX5 PSMB1 ASH1L CCL4 NSUN6 S100A10 SRSF11 MYL6 SQLE EEF1G RRAS CRYBG3 PPIH GUK1 ADH5 LRRC25 PDHA1 ECHS1 ATOSA CNTROB HMGN2 PEPD THAP9 TOR1A CD59 EIF3M FAM53C SENP5 GAB3 SUSD3 TMEM258 INPP5D FMNL3 SYPL1 HLA-DRB1 CMTM3 PCMT1 CGRRF1 NAXE SOBP GRIK5 NAV2 UQCRC1 CALR EIF3F PSMB2 LENG9 HSPH1 HSPE1 TLCD2 COX14 ZNF532 CCNH ALOX5AP IFT54 TMEM126A YBX1 BTF3 TOMM6 SLC35B1 C1QC GPN3 HINT1 IDH3G COTL1 SFMBT2 ATP8B4 SORL1 FAM53B TREM2 ATN1 EMC7 SLC1A3 NDUFB9 MS4A4A PSMA5 C1QB RPP40 SSH1 DCTN3 S100A6 NDUFA8 TLE4 VPS29 ARRDC3 SPCS2 LSM10 PTGES3 FCHSD2 ALDH9A1 CD44 NINJ1 HPCAL1 TMEM9B SLC25A3 POLR1D PNKD CLEC4A HNRNPU SMYD4 HSBP1 SELENOP RERE PRDX1 DOCK10 VPS13C OGT SMS CMYA5 GPX1 ATP5MC3 KAT2A SNX3 CHMP4A GLRX NRP2 VAV3 OCIAD1 PSMA6 TIMM13 SLC25A11 MAP4K4 ARGLU1 NAPEPLD LAMP1 GSTP1 FOSB TEX264 CAPG ACTG1 ATP5PO PGAM4 DENND4A ETHE1 RAB9A ECH1 TALDO1 CD48 ATP2C1 CCNL1 WASHC3 IMP3 TXNL4A NMI COX5B TNFSF8 SFT2D1 CKS1B EIF3L SIPA1L2 TMEM147 APOE RETN CNIH4 SRP9 MCUB FDPS ARPC1B CARD11 APOC4 LRRK2 COMT HIKESHI CDK4 VWF SOD2 GHITM ITPR2 FMN1 GTF2A2 GDE1 CST3 CD5L RAB5C COX7A2L ARHGDIB GIMAP1 EIF2S1 EIF3I SRRM2 PSMB9 TM2D2 B2M PLAC8 TBCB NACA TXN NDUFA11 NKAPL CKLF RHEB RTTN PSMA4 EPB41L2 PER1 POMP KDM2A AP2M1 TMEM203 ATRAID HIGD1A TAL1 GSTO1 DENND3 TNK2 RHOA YIPF1 ESRRG LITAF FUCA1 JAGN1 PPIL3 CD47 ITPA WDR74 ERGIC3 TMEM50B DPM2 CD14 MERTK HLA-DMB MDH1 POLD4 EIF3K F13A1 NUCB1 AUTS2 MED12L SFXN5 EMILIN1 APEX1 PRR12 CREG1 ATP5MG ATP6AP2 NDUFA5 STAB1 CYB5D2 HNRNPF AP1S2 HLA-DQA1 MEF2A VDAC3 MAML2 NDUFB2 DHFR2 SRSF9 CTSZ NUFIP2 S100A8 RTL5 SQOR MLXIPL AVPI1 POLR2L LGALS9 NUMA1 FUOM SOX4 UQCRH SELENOF HEBP1 NDUFS6 ARPC1A NDUFB6 HSD17B10 SETBP1 DDOST ARPC2 QKI VPS25 S100A4

Column: Table_4.xlsx-Cluster_3-Gene_ID
Caption: phenotype of the clusters in a characteristic manner. We used curated gene lists ( **Supplemental Table 4**)  Click here for additional data file
Genes (67): SYNDIG1 OLR1 S100A4 CDKN1C PILRA FCGR2B PSMB9 STAB1 GLIPR2 S100A10 MT1X S100A8 PECAM1 RAC2 LYZ APOE PLAT MSMO1 CD300LF NRP1 APOC1 DAB2 CCL5 LILRA1 SC5D LYVE1 TRPC3 FADS1 AHNAK PLXNA2 APOC4 HSPB1 CFP EGFL6 CRIP1 DUSP5 FDPS CPVL F13A1 CMYA5 LSP1 SLC7A8 S100A6 S100A9 CLEC7A HSPA1A CD44 SHTN1 CD163 TIMD4 MT2A CD69 VSIG4 TIMP1 RND3 RETN IDI1 CDH13 CXCL8 ENPEP LILRA4 RRAD OTUD1 SPP1 HAMP ITGAL TMEM144

Column: Table_4.xlsx-Cluster_3-Human_Symbol
Caption: phenotype of the clusters in a characteristic manner. We used curated gene lists ( **Supplemental Table 4**)  Click here for additional data file
Genes (73): SHTN1 MT1X CDH13 RAC2 PILRA CXCL8 VSIG4 CMYA5 TRPC3 CCL5 APOE CD44 F13A1 DUSP5 GLIPR2 S100A4 CFP HLA-DPA1 ITGAL CRIP1 HLA-DPB1 ENPEP FDPS LILRA4 AHNAK CD300LF CD69 RETN SPP1 PLAT CCL4 HLA-DQA1 SYNDIG1 FCGR2B APOC4 APOC1 DAB2 S100A8 HLA-DRB5 HAMP RRAD STAB1 EGFL6 LYVE1 TMEM144 CD163 OLR1 PECAM1 SLC7A8 NRP1 SC5D HSPA1A TIMP1 TIMD4 S100A10 S100A9 OTUD1 HLA-DQB1 LSP1 IDI1 MT2A CDKN1C CLEC7A LILRA1 S100A6 LYZ FADS1 MSMO1 PSMB9 PLXNA2 CPVL RND3 HSPB1

Column: Table_4.xlsx-Cluster_4-Gene_ID
Caption: phenotype of the clusters in a characteristic manner. We used curated gene lists ( **Supplemental Table 4**)  Click here for additional data file
Genes (58): PLBD1 F13A1 VIM MT2A TLR2 S100A4 FCGR2B ZNFX1 SAMD9L CD5L S100A10 HBEGF PPDPF DHRS7 NRARP ARHGAP26 PTGER4 APOC1 HSPB1 APOC4 G0S2 CCL4L1 CIMAP1B TNFSF13B STK17B LSP1 IFI6 RGS16 CFP LYZ RETN ANXA2 S100A8 CLEC7A TIMP1 ANXA1 CRIP1 S100A9 RASGEF1B AHNAK S100A6 MX1 SIK1 CD74 GLIPR2 LGALS3 RND3 BCL2A1 RAC2 CD44 OLR1 CD69 CPVL METRNL PILRA ABRACL PSMB9 SHTN1

Column: Table_4.xlsx-Cluster_4-Human_Symbol
Caption: phenotype of the clusters in a characteristic manner. We used curated gene lists ( **Supplemental Table 4**)  Click here for additional data file
Genes (71): LYZ ANXA2 HLA-DRB1 CLEC7A HLA-DPB1 HLA-DRA CD5L OLR1 HLA-DMB G0S2 PILRA TNFSF13B RETN PSMB9 PTGER4 AHNAK IFI6 S100A9 HLA-DQB1 CFP FCGR2B HSPB1 CD69 ZNFX1 NRARP SHTN1 GLIPR2 CCL3L1 RND3 HLA-DRB5 S100A8 LSP1 ABRACL CRIP1 CIMAP1B CCL4L1 PLBD1 CPVL APOC4 ANXA1 METRNL TIMP1 PPDPF HLA-A RASGEF1B CCL4 HLA-DMA CD74 DHRS7 SIK1 ARHGAP26 S100A6 F13A1 BCL2A1 HLA-DPA1 S100A10 MX1 TLR2 RAC2 S100A4 LGALS3 MT2A VIM CD44 SAMD9L APOC1 HLA-DQA1 RGS16 HBEGF STK17B LGALS9

Column: Table_4.xlsx-Cluster_5-Gene_ID
Caption: phenotype of the clusters in a characteristic manner. We used curated gene lists ( **Supplemental Table 4**)  Click here for additional data file
Genes (864): PGK1 HEBP1 SYT6 NCF1 CASP4 ISG15 POLR2L PRDX5 SLC35G1 PSTPIP2 ATP11C CAMP SSR2 INTU NUDT4 HYCC1 RAB3IL1 RAMP2 PTPRE POLR2F VWF RASGRP3 MRC2 ABCA6 HMOX1 MARCKS FOXN2 DUSP5 COX16 PDLIM2 NDUFB7 VAV3 NQO2 THAP9 SCARB1 COX5A RCN3 PADI2 HLTF SHISA5 NPC2 AP1S2 F13A1 CLEC7A SERPINB9 SLC15A2 SELPLG GABARAP G0S2 PSPH HSPA4L SKIL BASP1 CAPNS1 CPM RAMP1 TMSB10 SFMBT2 CST3 POU2F2 PKDCC DGKA BTF3 EMP3 ATP5MG RBM3 ITM2C DHRS9 IL13RA1 MAP4K3 GSTP1 ROCK2 RAP1B NME2 ZBTB41 SALL1 FZD2 ARHGAP22 PAPSS2 ANXA1 ARGLU1 GPR183 PSME2 TNFAIP8 MYL12B ARF5 MVP PSMA6 IRF8 PLXND1 KCNG2 IQGAP2 MTPN CPVL OSBPL1A TSC22D2 USP46 PLCB2 NSA2 PLP2 FLNA RERE CTSA SPRY2 TPM4 SIGLEC1 VDAC1 RTTN CD276 PLCG2 FUOM CDH13 EIF4EBP1 PPDPF RRAS S100P MLXIPL ARID5A IFI6 STAT1 LRRFIP1 APOL2 YWHAH TMEM86A AZU1 AHNAK CSRNP2 GNG10 C1QTNF3 CFP VAT1 FOSB INTS6 RND3 ABL1 EPN2 HEBP2 CNN2 TANC1 OSTC COX8A CYSTM1 RASGRP2 DIAPH1 DEDD2 D2HGDH CSTA TNFAIP2 OTUD1 EIF4B SORBS3 MED12L PICALM ALDOA AGTRAP LAGE3 LPCAT2 TSPYL2 LRRC25 CELF4 VCAN BCO2 RACK1 RSL24D1 PRAG1 BHLHE41 LGALS3 BRINP2 TMEM273 CD93 MAP2K2 SLC25A4 CD5L CRIP1 EIF3H NFIC SRGAP2 SORL1 GLRX TRPS1 NOTCH2 LCP1 RAB11FIP1 PYCARD NRP2 MIF TALDO1 JAG1 NCAPD2 COX4I1 IDO1 RIPOR2 ENPEP SIGLEC11 TLR7 PIK3R1 ARID5B VMP1 ITGAV PLAG1 TRA2B TRAPPC5 LST1 CATIP SOD2 ST6GALNAC3 EHBP1L1 SOBP PDGFB CD47 GAB3 STAC3 EGR3 GNB4 PLEKHG1 VAMP5 EMILIN1 SLCO2B1 LPAR5 SERPINE1 SEMA6A DNM3 LSP1 HNRNPH1 AASDH RPIA AZIN2 GRK3 DNAJC10 RASL10A ATP5F1E SELENOP TOMM6 IVNS1ABP NCKAP5 PLPP5 ELOB BCAT1 PSTPIP1 ARRDC3 AUTS2 SORT1 CD44 LYZ ARF3 TNF EIF3G ARHGAP21 TSPYL4 TGFBI UXS1 CNFN HTRA1 ARHGEF40 SCPEP1 ZNF614 CKS2 HINT1 GTF3C6 PHPT1 SLC7A8 GPBAR1 POLR1D ADRB2 OSBPL8 ZNF532 FXYD5 CAST SPP1 ADA SEMA7A EMILIN2 SAMD9L PLBD1 CASP12 ITGA6 SLC8A1 EEF1G ALDH1A1 MARCO LPIN2 HNMT TXN EAF2 PPIL3 UBE2L6 CCDC47 TMEM176B JAM3 HES6 FTH1 SLC22A17 SERF2 SH3RF3 RIN2 MSRA TBX10 DNASE2 TBC1D10C ANAPC13 UQCRH ASTN1 NDE1 CD151 FPR1 IGBP1 RETN PIP4K2A COXFA4 DDIT4 FAM216A NKTR APOC1 NBDY ISCA2 COLEC12 B2M VASH1 CTSK TMEM258 RAB32 RAC2 NAMPT ABR TSPAN7 PTGER4 ITPRID2 IL18 CMTM7 TRMT10C ADGRG1 TTN NR4A2 LOXL3 ISG20 DERA PLD1 TPT1 MSRB1 IFI27L2 POLE4 CHKA NRP1 GOLIM4 IER2 ZYX SLC2A5 HBEGF FFAR2 SLC49A4 PLEC GAB2 ITGB1BP1 MX1 CX3CR1 RLF SLC2A11 C3 VSIG4 STAT6 FMNL3 TLR2 WIPI1 TMEM107 MTCH2 GSN FLII RARRES2 PMEPA1 KCNQ3 APRT GADD45B GUCY1A1 IFI27 BHLHE40 DBI PMVK MT2A ATP5F1A ZMAT1 CYTIP MEPCE PSMB10 COPS9 PDCD11 TACC1 HACD4 TAGAP EVL CLK1 CACNB4 EEF1A1 ANXA5 OLFML3 UCP2 ATP5PO PLAUR CCR1 JAML B3GNT5 IFI44 S100A10 DDAH2 PDE3B LHFPL2 G6PD CYTH1 SEM1 LYVE1 S100A6 TAF1D HPCAL1 MYF6 USP6NL ZNF691 SPG21 RELT CD48 IL6ST SDCCAG8 HMG20A NT5C3A CDC14B ADORA3 ACTG1 PPARD BTG2 CDKN1C P2RY13 CARD16 TGFBR1 PLD5 PGM5 SLC29A1 INKA1 JOSD2 CORO1B TUT4 YBX3 LITAF ZNF236 DNASE1L1 SLC16A8 ITGAX PPP1CB ARHGAP35 ELAVL4 OAZ1 MAFB TAGLN2 ARHGAP29 IFI30 LY6D TRIB1 SCARB2 PDZD11 EHD1 TKT DDT MEF2A BLVRB PSMB8 CD8A ERICH1 MTUS1 ZFHX3 EIF3K PCBD1 SH3BGRL IKBKB EIF3E RGS10 EBI3 IFI35 ARHGDIB MEF2C ZNF706 LDHA INPP5D SUSD4 LMO4 PSMB7 LILRA5 TTC7A ANXA2 ZSWIM6 PSME1 HAVCR2 S100A9 SMIM7 SDCBP COMMD6 CD52 CAPZB MGLL ACSM5 MYO5A SLC11A1 GATM PI4K2A CMTM3 ITM2A TNRC18 ID1 SLC35G2 ZCCHC7 METRNL IQGAP1 DNASE2B PRELID1 TAX1BP3 CSGALNACT2 RGS5 AFDN NFKBIZ TMEM176A MSH6 CCNL1 PIM3 IER5 DOCK4 HERC4 PCED1B TNIP2 CHRNA1 HSPE1 MAF PLEKHH2 SIRPB2 ITSN1 GRN TIAM1 LRP11 MYO1G SNX29 SSBP2 CMTR2 STRBP ZFP36L2 RICTOR SIPA1L2 MERTK IGFBP7 STX11 TSPAN33 SERP1 ROMO1 HEXIM1 NRARP NAA38 SIRAL2 PDLIM5 DMTF1 ITGAL ADAM28 CPAP GLIPR2 FN1 EEF1B2 PXDC1 FOS GUK1 FCER1G DOCK10 LFNG ANGPTL6 IER3 CRIM1 CD74 FTL CALCRL FGFR1 PLD3 SPATA13 JUN PTRHD1 FAM110A ARHGDIA ZMYND11 CASK CMYA5 LPAR6 TIMP1 ZNF276 TREML1 RGS16 IRF1 ZNF652 TPCN1 MTHFS YBX1 RAB8B FRMD4A SH3GL1 USP36 PLAT RAPGEF6 USP15 S100A4 GRK6 PTGDR2 CAPN2 PSMA5 TCF7L2 PMP22 MS4A4A CKS1B SH3BP5 MAPKAPK3 AP1B1 RNASE1 PLXNC1 PID1 SPRY1 VPS13C EMB CAPG SCAPER CAMKK2 CD14 TAP1 MAP4K4 FKBP4 EIF3M SSPN RASGEF1B MAFA EZR PLAAT4 DAB2 FCGR2B LILRB3 RGS1 CPNE5 ATM AP2S1 IGFLR1 IRAK2 SEC61G MBD2 TMOD3 TMEM71 PIGL EFEMP2 LAPTM4B NCAM1 DHRS7 CEACAM3 EIF3L ARHGAP12 HS3ST1 PER1 NR4A1 SSH1 PIBF1 CCND3 CCL4L1 PFKFB3 SPNS3 DES CD163 RARA NDRG1 ICAM3 TSPAN4 RHOB PDPN IL7R ABRACL EPB41L2 ITGB5 DHRS3 MGST3 NUCB1 RUNX2 HCLS1 ABCC4 TRIM24 NOP53 CCNI ARHGAP30 FAM184A ITPR2 CIMAP1B CD36 KLHL5 SNX10 DENND3 SERPINB1 SLC38A2 MARCKSL1 NAP1L1 EYA3 CIB1 SAMHD1 TBC1D12 ALDH2 VIM PPP1R10 TSPO RAB34 NDUFB11 TSC22D1 S100A8 ARL8B EVA1B SQLE GPR65 CPOX HACD3 SMDT1 NDUFA11 PLXNA2 EPM2AIP1 USHBP1 MAGED2 RNF149 HES1 DNPEP RYK POPDC3 SEPTIN11 ADAMTSL2 HCST PEPD ARPC1B EEF2 ERF ADGRE5 RUBCNL CTTNBP2 FABP5 SEC61B ZMYND15 FCHSD2 ETV5 SHTN1 TEX14 LTC4S SLC4A7 SLC40A1 LRCH1 MYO6 PRDX6 EEF1D MCF2L WLS DERL3 S100A11 COTL1 FAM111A RASGEF1C GPX1 HSPB1 HSBP1 RGS3 SLC2A13 FNBP1L SLC7A6 FAM149A PSMB9 ATP6V1F SLIRP PCOLCE2 ATG12 NMI EIF3F SOCS6 FGR PMAIP1 NACA CKB PLVAP CCL5 HACD1 CYBB GPR34 FAM13A SCML4 ENG BLOC1S1 CHPT1 RECK ZNHIT1 ATP8B4 SPNS2 PHKG1 P2RY12 IFNGR1 TMCC3 INPP4B EGFL7 GUCY1B1 MAN1A1 TNFSF13B PASK DIP2B GPNMB SLC1A3 RBPJ IER5L PALD1 PTPRM CD68 SMAD7 TLR3 GPCPD1 BCL2A1 PECAM1 TLR4 NOP10 SYNDIG1 CHD7 TAL1 LTA4H LGALS3BP NDUFB1 PSMB3 ATP2C1 MED13L PRTFDC1 PTGS1 IRF2BPL DEPTOR PFDN5 CSTB SPN ABCB4 DYNLT1 PLA2R1 CC2D2B PARP8 KLF13 MSN MYL6 BIN1 NAV3 FAM107B PTX3 UFC1 FGL2 SSH2 SLC9A9 BNC2 EIF2S3 CLEC2B PFN1 GNG7 RENBP LTB SETBP1 TTYH3 FAM53C SOX4 BAIAP2L2 IFT54 FGD4 BATF3 SYT11 PKIB TLN2 PILRA ITGA4 TJP1

Column: Table_4.xlsx-Cluster_5-Human_Symbol
Caption: phenotype of the clusters in a characteristic manner. We used curated gene lists ( **Supplemental Table 4**)  Click here for additional data file
Genes (894): NR4A1 GOLIM4 VDAC1 YBX1 GUK1 HEXIM1 LOXL3 RELT PLAUR HSPB1 ELAVL4 PLAT LAGE3 LST1 PLPP5 MYL6 DIAPH1 RGS1 ABR ZNF691 ZFP36L2 DNASE2B TNFAIP8 S100A9 CLK1 CARD16 PLAAT4 ARHGAP12 MED13L INTU JAM3 VWF HLTF GSTP1 JAML G6PD FOSB DERL3 CPAP CATIP NAP1L1 CIMAP1B SAMHD1 NAA38 TLR4 TPCN1 PDLIM5 METRNL RNF149 NPC2 MARCO RAB8B PLD3 PRDX6 SERPINB9 HINT1 HLA-DRA NCF1 RERE TNIP2 CAPN2 EAF2 TRAPPC5 SLC35G1 PTGER4 NDUFB11 PRTFDC1 HERC4 RASGRP2 BNC2 FN1 AZU1 ITGAV PKIB SEC61B SMDT1 MTCH2 LRCH1 SLC25A4 SYT6 KLF13 SERPINB1 ADRB2 RARRES2 ITGB1BP1 PPP1R10 HLA-E PSMB7 GLRX ZSWIM6 SLC29A1 HLA-DMA SIGLEC11 ENPEP H2AC15 EIF2S3 FAM110A RRAS RARA PILRA COX7A2 SPN MAF INPP5D PPDPF HLA-DPA1 FMNL3 SIGLEC6 PRAG1 ERF RASL10A LSP1 VAT1 TRIM24 NT5C3A CTSK UXS1 WLS COX7C RENBP TSC22D2 ARID5A EPN2 EIF3K NSA2 FAM216A MERTK BTG2 ST6GALNAC3 PSTPIP1 AP1B1 ABCC4 JAG1 AASDH TTN PTGS1 ACSM5 B3GNT5 ZMAT1 MTUS1 TNRC18 P2RY13 BRINP2 BCO2 BLVRB CDH13 SUSD4 CACNB4 IQGAP1 HSBP1 SSBP2 MLXIPL ANXA2 PIP4K2A S100A8 CELF4 CCR1 LPCAT2 PYCARD PLBD1 MYO6 SLC8A1 FKBP4 IRAK2 DNASE2 GPCPD1 TAF1D RSL24D1 UQCRH PSPH TLR2 HLA-DRB1 CYTH1 ATP5PO IFI6 SPRY1 HLA-DQA1 ANXA5 SERF2 PECAM1 IER5 GNG10 APBB1IP CCL4 WIPI1 TNF S100A10 CST3 CECR2 DNPEP APOL2 HPCAL1 CSTA PSMB10 PIBF1 UFC1 SSH2 CD44 ITGA6 NCAM1 RIN2 NDE1 SIRAL2 RND3 CFP CKB DHRS3 SOCS6 ATP8B4 ATP6V1F PMAIP1 ALDOA RUNX2 ZNF236 TMEM176A PIK3R1 CMTM7 IL13RA1 ZMYND15 SLC22A17 G0S2 ITGA4 NUCB1 SEPTIN11 MEPCE FPR1 SCARB1 COMMD6 MYL12B USP46 TUT4 AP2S1 FAM13A INKA1 MAP4K3 PSMB9 TMOD3 EFEMP2 PDCD11 ZNHIT1 LCP1 SPNS2 CCND3 PTRHD1 ETV5 VIM TLE4 LILRB3 EEF1D SORT1 VCAN NMI RECK SRGAP2 NRARP HES6 SDCCAG8 IGFBP7 ENG RAC2 RGS16 SYNDIG1 PFKFB3 PHPT1 SMAD7 KLHL5 TLN2 TJP1 EZR CYTIP LMO4 DNM3 PLP2 POLR2F SULT1A2 ABL1 SCARB2 LPAR6 ADA GRK6 ITSN1 TPM4 CHKA TACC1 MARCKSL1 AFDN CDKN1C SHISA5 CX3CR1 PID1 USP6NL TSPYL4 FCER1G S100P ERICH1 TMEM258 GNB4 TSPAN33 FZD2 MAFA YBX3 AGTRAP DNASE1L1 ATP5F1E CSGALNACT2 CRIM1 HS3ST1 CD48 ITGB5 SLC7A6 NDUFA11 SERP1 POU2F2 PTX3 HMOX1 ABCB4 OLFML3 RAMP2 IFI44 RUBCNL IER3 RICTOR USP15 LTC4S PIM3 PMEPA1 HTRA1 PGK1 PPP1CB BLOC1S1 NACA COX5A S100A6 SLCO2B1 NDUFB7 HSPA4L ZYX SPATA13 IL18 MYO1G GAB3 HES1 APOC1 NCAPD2 ARID5B NAV3 GSN CNFN HLA-DQB1 SLC2A13 MS4A6A THAP9 TSPYL2 NOP10 FUOM NRP2 MS4A4A FAM111A TCF7L2 PLA2R1 STX11 IFNGR1 EGFL7 OSTC LRP11 EVA1B TAGAP TRA2B TAL1 MEF2A EGR3 VAV3 ARGLU1 RAB32 MYO5A DAB2 DES CD93 GLIPR2 TMEM176B ISG20 IFT54 PLCB2 HLA-DRB5 MBD2 SELENOP CMYA5 FAM107B B2M ZCCHC7 IRF8 FXYD5 TTYH3 LDHA INTS6 IRF2BPL CLEC7A DBI HNRNPH1 ELOB SSR2 RBM3 ACTG1 POLE4 PLD1 EPM2AIP1 STAT6 VMP1 D2HGDH FCN1 EHD1 RGS10 OTUD1 FAM149A FAM53C ADGRG1 BIN1 PSMB8 RAP1B NOP53 CORO1B CPOX HCLS1 TMCC3 BHLHE40 TAP1 APRT DNAJC10 ROCK2 PSMA5 NFKBIZ CCL5 PTGDR2 KCNQ3 ATG12 IFI27 IFI30 ARHGAP22 ISCA2 INPP4B ANGPTL6 RAPGEF6 MSH6 FLNA FGD4 COX5B ZFHX3 RLF SSH1 HYCC1 SLC2A11 SDCBP AHNAK PDPN UBE2L6 LAPTM4B CD8A BAIAP2L2 PASK RBPJ IRF1 TMEM86A SPP1 ARHGAP35 ANAPC13 SLC9A9 CCL4L1 ROMO1 ARRDC3 LFNG SIRPB2 DEDD2 GPX1 ADORA3 MX1 FCHSD2 HLA-DMB CD74 EEF2 NKTR VASH1 UCP2 PCBD1 PLEKHH2 COXFA4 HACD3 DERA EHBP1L1 PGAM4 CCNL1 MARCKS CPVL LTB HBEGF F13A1 C3 GPR183 PFDN5 PARP8 EVL VPS13C SLC35G2 MTPN MAP4K4 USP36 BCAT1 SFMBT2 COX4I1 FOXN2 MIF COX16 LGALS3BP RIPOR2 GUCY1A1 TANC1 RASGEF1B USHBP1 ABCA6 SH3BP5 BTF3 CD36 DIP2B GTF3C6 NFIC SCPEP1 LILRA5 HEBP1 SIGLEC1 TSC22D1 PIGL FTL SERPINE1 PGM5 CCDC47 SCAPER MEF2C MAN1A1 IL7R S100A11 CHPT1 GATM GADD45B ZNF532 EBI3 DOCK10 CRIP1 EMB SELPLG HAVCR2 EMILIN2 LYVE1 RETN NDUFB1 EEF1B2 FABP5 TAGLN2 TPT1 ARL8B PHKG1 EIF3E MRC2 TSPAN4 GPR34 NCKAP5 PXDC1 COX7A2L CD163 DHRS9 ID1 FFAR2 DMTF1 CSRNP2 TRPS1 BHLHE41 TMEM273 BASP1 SYT11 SOD2 PLEKHG1 TALDO1 ITGAL PAPSS2 PER1 ZNF614 EMILIN1 MGST3 CCL3L1 TNFSF13B NBDY RASGRP3 EIF3M TREML1 PALD1 TRMT10C PFN1 PDLIM2 RAB3IL1 SLC15A2 SAMD9L CHRNA1 ZMYND11 RAMP1 MAP2K2 ABRACL SH3RF3 STAC3 EIF3F PPARD SLC2A5 RCN3 DHRS7 RHOB PSTPIP2 LGALS9 LRRFIP1 TSPAN7 TLR3 CMTM3 EIF3L CASP12 HNMT IER2 CMTR2 CCNI ISG15 LRRC25 PTPRE SLIRP C1QTNF3 HMG20A ITM2A CEACAM3 SCML4 CD5L DENND3 MSRA CASK SORBS3 GUCY1B1 SSPN TBC1D10C ARHGAP29 PSMA6 ANXA1 CAPZB SLC7A8 VSIG4 SLC38A2 POLR2L COX8A IER5L IL6ST SEM1 ZBTB41 AP1S2 CSTB NME2 EIF4B TLR7 AZIN2 PICALM TGFBI SMIM7 ZNF652 POLR1D PRDX5 EEF1G NUDT4 HLA-DPB1 SLC16A8 ADAMTSL2 PTPRM PCED1B PPIL3 SOBP ITM2C HLA-A PCOLCE2 SLC49A4 ATP5MG PDZD11 SH3BGRL CD151 PLXND1 PDGFB PSME1 ATM PEPD CAMKK2 POPDC3 NDRG1 ALDH2 SETBP1 GPNMB CYSTM1 CNN2 LYZ JUN ATP2C1 IGFLR1 STAT1 RGS3 PMP22 SALL1 FGL2 CAPG YWHAH DDIT4 IQGAP2 ICAM3 DUSP5 CHD7 CTTNBP2 CD276 ZNF276 NOTCH2 LITAF TKT ARHGAP21 ARHGAP30 ZNF706 EIF3G TMEM107 SH3GL1 EEF1A1 VAMP5 SEMA7A ADGRE5 PADI2 DDAH2 SPNS3 IFI27L2 EYA3 RAB11FIP1 ITGAX SNX29 GRK3 SPG21 MSRB1 PLD5 GPR65 LHFPL2 TTC7A RNASE1 BCL2A1 GPBAR1 PMVK CTSA RASGEF1C SLC40A1 MGLL HEBP2 STRBP SIPA1L2 LTA4H SLC11A1 FCGR2B TXN FAM184A CD14 MCF2L COMMD4 TEX14 RPIA ARPC1B LGALS3 CASP4 BATF3 RACK1 S100A4 GRN CAST MAPKAPK3 IGBP1 PSMB3 TNFAIP2 MAGED2 MED12L SLC1A3 PI4K2A ATP11C ASTN1 OSBPL1A PLAG1 CPNE5 TSPO MYF6 SHTN1 GAB2 ARHGDIA TOMM6 COTL1 OSBPL8 COPS9 SOX4 RYK HCST TUBB2B NR4A2 IVNS1ABP FGFR1 LPAR5 PDE3B ARF5 ITPRID2 CLEC2B SQLE TMSB10 SORL1 PLVAP IKBKB IDO1 DYNLT1 NQO2 TGFBR1 CKS2 TRIB1 CASP1 FOS RGS5 PLEC CD47 ATP5F1A SNX10 NRP1 GNG7 TBC1D12 ADAM28 HACD1 FTH1 ARHGEF40 PLXNA2 EMP3 OAZ1 DGKA EIF3H CC2D2B FGR TIMP1 CAMP TBX10 PLXNC1 CYBB DOCK4 MSN CD52 MVP DDT EPB41L2 SLC4A7 IFI35 SPRY2 MTHFS EIF4EBP1 CDC14B SEMA6A HACD4 JOSD2 LY6D PKDCC PSME2 TAX1BP3 CKS1B SKIL CPM FRMD4A DEPTOR AUTS2 LPIN2 P2RY12 CD68 COLEC12 HSPE1 GABARAP SEC61G ARHGDIB PRELID1 TMEM71 MT2A CALCRL RTTN ARF3 ITPR2 NAMPT CAPNS1 CIB1 FLII KCNG2 MAFB RAB34 ALDH1A1 TIAM1 FNBP1L PLCG2

Column: Table_4.xlsx-Cluster_6-Gene_ID
Caption: phenotype of the clusters in a characteristic manner. We used curated gene lists ( **Supplemental Table 4**)  Click here for additional data file
Genes (56): DHRS7 NPC2 RETN TIMP1 SIGLEC11 APOC4 CFP FDPS CD68 TEX14 EIF3L SERPINB1 LDHA ANXA2 S100A9 S100A10 MX1 CD44 SHTN1 CD69 CTSA LILRA2 CHCHD1 SLC11A1 CD74 RND3 AHNAK LSP1 VIM PILRA CIMAP1B YWHAQ CD5L S100A8 LGALS3 TKT APOC1 CLEC7A BCL2A1 IFI6 PLBD1 EIF3F S100A4 CPVL EEF1G CD48 F13A1 S100A6 FGL2 TNFSF13B FCGR2B RAC2 NFE2L1 TACC1 METRNL PSMB8

Column: Table_4.xlsx-Cluster_6-Human_Symbol
Caption: phenotype of the clusters in a characteristic manner. We used curated gene lists ( **Supplemental Table 4**)  Click here for additional data file
Genes (67): CIMAP1B TNFSF13B HLA-DPA1 NPC2 NFE2L1 FDPS RAC2 LDHA CD69 EEF1G HLA-DQA1 APOC4 ANXA2 APOC1 CTSA S100A9 CD44 SIGLEC11 CPVL IFI6 HLA-DPB1 LGALS9 F13A1 RND3 HLA-DMA FCGR2B TKT LILRA2 CHCHD1 HLA-DRB1 TACC1 S100A10 YWHAQ HLA-DMB EIF3F S100A4 VIM AHNAK SLC11A1 PLBD1 MX1 HLA-DRA RETN HLA-DQB1 PSMB8 SHTN1 HLA-DRB5 DHRS7 PILRA SERPINB1 HLA-A TEX14 LSP1 TIMP1 EIF3L CD68 FGL2 LGALS3 CD74 S100A8 CLEC7A CFP METRNL BCL2A1 CD48 CD5L S100A6

Column: Table_3.xlsx-Sheet1-Neurodegeneration-Related_Myeloid
Caption: Click here for additional data file
Genes (126): CLEC7A PTCHD1 GNAS ELL2 HCAR2 AXL RAB7B OSBPL8 RFTN1 KIAA1217 CH25H MFSD12 CAPG HIF1A GOT1 PTGER4 COX6A2 CD22 GNPTAB ITGAX CST7 GPNMB OR5V1 CSF1 RAP2B KCNJ2 LPL SOAT1 VPS13C ASPH SYNJ2 PSEN2 PLEKHH2 CSPG4 ASB10 IL1R1 MAMDC2 LRGUK RNF128 SIGLEC8 CD34 SERPINE2 DKK2 TENT5C NRP1 CYP4V2 SERPINB6 IGF1 ATP6V0D2 CHST11 CPEB1 SRXN1 APOE ADSS1 PLIN2 LY9 CXCL14 FBLIM1 RASSF3 ATP1A3 PDCD1 SLC41A2 SULF2 CD68 PRR5L MMP12 PIANP LGALS3 COLEC12 BCAR3 CACNA1A ST8SIA6 CPD SPEG INF2 PLAU SOCS6 MYO5A POSTN LGALS3BP P2RX4 LOX FABP5 LAG3 ACTR3B MDFIC VAT1 CDK18 KLRB1 TYROBP APOC2 RXRG CHST2 ANXA5 CD200R1L RAI14 ST14 SYNGR1 XYLT1 APBB2 EGLN3 CRLF2 CTSB S1PR1 TLR2 CD274 CXCR4 PLEKHA1 ANXA4 ANKH MITF CTSV LYZ CD72 CTSZ FAM20C CADM1 BHLHE40 CD9 TTYH2 CD83 TMEM202 NCEH1 SPP1 GAS2L3 GPR162

Column: Table_3.xlsx-Sheet1-Unnamed_1; Table_3.xlsx-Sheet1-Unnamed_2
Caption: Click here for additional data file
Genes (121): CD72 TLR2 INF2 GNPTAB RAP2B ASPH ELL2 APBB2 FAM20C CD200R1L KLRB1 LRGUK SPEG NCEH1 CTSB PLAU XYLT1 LY9 HIF1A APOC2 ACTR3B CTSV AXL ST14 SPP1 CLEC7A SERPINE2 CADM1 CD34 NRP1 RAI14 GPR162 LOX ITGAX ANXA5 CD68 FABP5 SULF2 CDK18 ANXA4 RASSF3 SRXN1 DKK2 IL1R1 PLEKHA1 MAMDC2 GPNMB LGALS3 MITF CD83 OSBPL8 S1PR1 PLEKHH2 VAT1 SOAT1 TYROBP CPD APOE CD274 RAB7B TTYH2 SYNGR1 ASB10 COLEC12 ANKH KIAA1217 OR5V1 CXCL14 CHST2 PIANP GOT1 MMP12 CTSZ ST8SIA6 ATP1A3 POSTN RNF128 P2RX4 CD22 CSPG4 CPEB1 PDCD1 CACNA1A MDFIC LYZ FBLIM1 BCAR3 PTGER4 SYNJ2 CAPG VPS13C CXCR4 ATP6V0D2 CD9 PRR5L IGF1 RXRG GAS2L3 SERPINB6 COX6A2 MYO5A CSF1 SOCS6 PSEN2 CHST11 EGLN3 CST7 GNAS SLC41A2 MFSD12 KCNJ2 CRLF2 RFTN1 TMEM202 LPL BHLHE40 PTCHD1 CH25H LGALS3BP CYP4V2 LAG3

Column: Table_3.xlsx-Sheet1-Disease-Associated_Microglia
Caption: Click here for additional data file
Genes (210): GPR137C FUCA1 GM2A TAF10 COX8A VAT1 EGLN3 COX7A2L LDHA APBB2 LPL SH3PXD2B RPL32 TMEM176A ATP6V0D2 SSR4 ADSS1 ATF3 RPS4X GLA PEA15 RPS5 HINT1 KIF1A CREG1 LGALS3BP GSTM3 TOX2 ATP1B3 PLAUR RPS12 PGK1 CD84 GLB1 TMEM163 FAU TMED3 MAMDC2 PRR5L CD300LB APLP2 COX6A1 GAS7 ACACA PFDN5 BAIAP2L2 USE1 CD63 RPL18 RPL23 SCARB1 APOE CADM1 FCER1G NDUFS6 PRDX4 TREM2 CTSS PLBD2 CXCR4 RPL7 RPL8 ANXA5 CCL4 SAMD4A COX6A2 RPL37 CSTB MAFF RAMP1 PLD3 TSPO CSF2RA ANKRD55 CD74 PLEKHH2 CH25H RPS9 KCNMA1 NDUFA1 AXL FGL2 PPT1 GLIPR1 GHR RPS18 RPL22L1 LRPAP1 RFTN1 MYO1E IGF1 RPL10A NDUFA6 FAM20C RPS20 CRLF2 DNAJB14 GSTO1 RPL13A EEF1B2 TPD52 RPL6 CD72 TTYH2 ST14 GOT1 GPNMB CREB3L2 SERPINE2 RPS21 DKK2 CSF1 DHRS3 CTSB TNFSF8 IL18BP VPS13C SLC2A1 RPS3 ATP6V1C1 TCAP RPS14 MAN2B1 EPHX1 SULF2 HLA-DQB1 CD9 ITGAX GALK1 NAGLU RPL4 HIF1A TIMP2 CPD SYNGR1 CD83 SDF4 RPS11 CXCL16 INF2 PLIN2 TYROBP GPR65 MYO5A FABP5 CD34 BHLHE40 ADCY3 GUSB GAS2L3 FBLIM1 USP12 CHST11 ARRDC4 PTCHD1 CAPG BRI3BP SDF2L1 SPP1 ATOX1 HPSE TLR2 GBA1 IFI44 ATP6V0E1 DPP7 CTSA SHISA5 NCEH1 PDGFRL EEF2 FLT1 RPS26 GRN HEXA SORBS3 ATP6V1F LDLRAD3 KIAA1217 NPC2 RPS16 SOAT1 IL4I1 B2M PRDX1 RPL3 PGAM1 KCNJ2 ANXA3 ANKH RPLP1 CXCL14 APOC1 HMGN3 ACTR3B SCPEP1 FABP3 NRP1 NICOL1 GNAS RPS15 MRPL54 COLEC12 CTSZ RPL38 ST8SIA6 CORO2A SLC11A1 ADARB1 DPYS

Column: Table_3.xlsx-Sheet1-Unnamed_5
Caption: Click here for additional data file
Genes (203): CAPG ATP6V1C1 RPL18 RPL37 SCARB1 SULF2 APOC1 KIF1A MYO5A IGF1 TSPO GOT1 ST8SIA6 CH25H ATP1B3 IL4I1 DHRS3 VPS13C FAM20C CRLF2 PRDX4 NPC2 ATF3 PTCHD1 SHISA5 PLD3 CSF1 NDUFA6 SORBS3 TAF10 SLC11A1 RPL6 RPL3 PEA15 ATP6V1F FGL2 RPS4X CTSA DPYS B2M TIMP2 RPL7 PGAM1 CD84 IFI44 RPS11 HMGN3 BAIAP2L2 KIAA1217 ATOX1 TLR2 MAN2B1 CXCL14 CADM1 RAMP1 COX7A2L SSR4 RPS9 COX6A1 RPS3 TMED3 RPL10A PPT1 CD300LB LGALS3BP GSTM3 RPL4 RPLP1 TREM2 CXCL16 NDUFA1 RPL22L1 PFDN5 SYNGR1 RPS15 USE1 GAS7 SDF2L1 ANKH MYO1E COX6A2 DPP7 GLIPR1 RPS21 CD83 ANXA5 TYROBP VAT1 BHLHE40 GLB1 GALK1 USP12 GM2A FCER1G CORO2A GHR CTSZ SCPEP1 LDHA RPS26 RPL38 RPS18 RFTN1 APOE HINT1 CTSB CD74 ANKRD55 RPL23 GSTO1 SPP1 ATP6V0D2 RPL32 ARRDC4 TNFSF8 NCEH1 FAU DNAJB14 CD34 FBLIM1 PRDX1 GRN GLA ATP6V0E1 EEF1B2 TMEM163 FUCA1 RPL8 NAGLU TOX2 CD63 INF2 ACTR3B ITGAX IL18BP RPS16 CXCR4 KCNMA1 CSTB HIF1A GPNMB LPL PLEKHH2 LRPAP1 HPSE FLT1 ST14 SDF4 EGLN3 RPS20 GPR137C MAFF PLBD2 SERPINE2 RPS5 GAS2L3 FABP5 PLAUR CD72 CREB3L2 RPS14 RPS12 BRI3BP SH3PXD2B COLEC12 RPL13A EPHX1 TCAP ACACA TTYH2 NDUFS6 SOAT1 SAMD4A AXL CPD PGK1 CREG1 CSF2RA EEF2 GNAS CD9 APLP2 TMEM176A CTSS TPD52 APBB2 PDGFRL CHST11 FABP3 ADARB1 HEXA NRP1 COX8A GPR65 KCNJ2 ADCY3 DKK2 SLC2A1 LDLRAD3 ANXA3 GBA1 PRR5L MAMDC2

Column: Table_3.xlsx-Sheet1-Unnamed_6
Caption: Click here for additional data file
Genes (176): PEA15 GPNMB HIF1A CD83 TCAP IGF1 ST8SIA6 CSTB CTSB SAMD4A HPSE NDUFA6 TMEM176A TTYH2 CORO2A ACTR3B KIAA1217 CREG1 EEF2 DNAJB14 PLAUR ARRDC4 PRDX1 ITGAX GLA NPC2 ATF3 ATP6V0E1 CD74 SLC11A1 VAT1 COX7A2L ST14 CSF1 BAIAP2L2 NDUFA1 RAMP1 FBLIM1 ATP6V0D2 GPR65 FGL2 PDGFRL SORBS3 LDLRAD3 DHRS3 GRN CH25H GLIPR1 PGAM1 ACACA BRI3BP GAS7 TLR2 COX6A1 DPP7 USP12 SERPINE2 TMEM163 APLP2 CHST11 GNAS GHR ATP6V1C1 CXCL16 PTCHD1 LPL CD300LB TIMP2 FABP5 ANKH FABP3 DPYS SULF2 PLEKHH2 SYNGR1 SHISA5 COX6A2 MAFF ATP6V1F PGK1 COLEC12 ATOX1 SLC2A1 KCNMA1 GBA1 LRPAP1 ADARB1 GSTO1 HMGN3 SDF2L1 SSR4 CREB3L2 EEF1B2 GPR137C PPT1 PRR5L USE1 CRLF2 SOAT1 CTSA AXL EGLN3 FLT1 TNFSF8 VPS13C NAGLU B2M TREM2 FCER1G CXCR4 CAPG TMED3 GAS2L3 IL18BP SDF4 PFDN5 COX8A KCNJ2 HINT1 PLBD2 HEXA TAF10 APBB2 CD9 CD34 FAU ANXA3 PLD3 INF2 TPD52 GSTM3 CD72 NCEH1 BHLHE40 CXCL14 NDUFS6 ATP1B3 MAMDC2 MAN2B1 FAM20C IL4I1 SCPEP1 TOX2 GM2A EPHX1 LDHA IFI44 CTSZ APOC1 TYROBP CD84 LGALS3BP CPD ANKRD55 GALK1 CTSS TSPO SH3PXD2B RFTN1 CD63 KIF1A FUCA1 ADCY3 MYO1E GLB1 SCARB1 CSF2RA ANXA5 GOT1 DKK2 PRDX4 APOE MYO5A NRP1 SPP1 CADM1

Column: Table_3.xlsx-Sheet1-Activation_Response_Microglia
Caption: Click here for additional data file
Genes (113): LY86 RPS20 TNFSF8 RPL19 ACACA SULF2 RPL23A CTSZ MYO1E TYROBP AXL RAP2B APBB2 EPHX1 CH25H RAMP1 PLAUR ARHGAP24 APOE APLP2 CSF1 CD34 CTSB RPL10A B2M KCNJ2 KIAA1217 CD9 SCPEP1 PLEKHM2 CRLF2 ST14 HACD2 SLC2A1 CD83 GOT1 TPD52 GPI CAPG ATF3 LY9 CTSS CPQ CD74 CTSA NPC2 TREM2 GUSB MILR1 ANXA5 PKM RPL41 CD63 SPP1 RPLP1 RPS16 NDUFA1 ADSS1 GNAS HEXA GCNT2 LDHA RPL38 CACNA1A ST8SIA6 RPL32 IFITM3 DGKZ ITGAX HLA-DQB1 SDC3 FAM20C IGF1 PLD3 RPS14 LPL COX6A2 RPS18 NICOL1 CSF2RA BAIAP2L2 CXCL16 HIF1A RPS21 RPL23 PEA15 PGAM1 RPS4X FAU BCL2A1 GPR65 LRPAP1 SOAT1 DPP7 RPL37 FABP5 ANKH NCEH1 RPS5 DNAJB14 PLEKHH2 SLC11A1 CADM1 ENO1 LGALS3BP TSPO CCL4 SLC16A3 SERPINE2 MYO5A TLR2 RPS12 PLEK

Column: Table_3.xlsx-Sheet1-Unnamed_9
Caption: Click here for additional data file
Genes (109): COX6A2 DGKZ MYO1E HACD2 APBB2 SCPEP1 CRLF2 MYO5A RPS12 PLAUR LGALS3BP LY86 LPL RAMP1 CD83 CTSS PLEKHH2 SERPINE2 CADM1 RPLP1 CD74 GPR65 PEA15 BAIAP2L2 ENO1 CTSZ CSF1 GOT1 APOE SLC16A3 CAPG TYROBP BCL2A1 RPS14 RPL10A CD63 SOAT1 NPC2 APLP2 RPL32 LDHA FAM20C RPL19 ANKH RPL41 RAP2B IFITM3 SPP1 HIF1A RPL23A PLEK PLD3 PGAM1 RPS4X ANXA5 CSF2RA CTSB ITGAX FAU NCEH1 SULF2 TSPO ATF3 ST8SIA6 RPS5 TREM2 CPQ LY9 DNAJB14 CTSA ACACA RPS20 AXL IGF1 ADSS1 SLC2A1 RPS16 ST14 RPL37 RPS21 TLR2 HEXA GNAS NDUFA1 CD9 SDC3 TNFSF8 FABP5 CH25H PKM PLEKHM2 B2M TPD52 RPL38 CD34 SLC11A1 GPI RPS18 CACNA1A ARHGAP24 KIAA1217 KCNJ2 MILR1 EPHX1 LRPAP1 CXCL16 RPL23 DPP7 GCNT2
